Paper: PMC11868351
Source: Rummagene, which extracts columns of genes from supplementary tables. Genes are given as human symbols even where the study used another organism, and not in the table's order.

Column: 251_2025_1374_MOESM1_ESM.docx-0-Gene
Genes (8): ACTB IRF3 IRF7 JAK2 NFKB1 STING1 TBK1 TLR9
